Paper: PMC6818352
Source: Rummagene, which extracts columns of genes from supplementary tables. Genes are given as human symbols even where the study used another organism, and not in the table's order.

Column: main.nxml--Protein_ID
Caption: and 1 targets a plasma membrane protein, Interferon-induced protein with tetratricopeptide repeats 5 (IFIT5) (**Table 2**)  The 16 upregulated autoAbs in SLE selected for validation using ELISAIgGAPEX1AURKAHMGB1MAPKAPK3PHC3POLBRGS3UBE2SVRK1AGO1CSNK1G1PADI4PRKRARALGPS1SRP19IFIT5
Genes (16): AGO1, APEX1, AURKA, CSNK1G1, HMGB1, IFIT5, MAPKAPK3, PADI4, PHC3, POLB, PRKRA, RALGPS1, RGS3, SRP19, UBE2S, VRK1

Column: mmc7.xlsx-Sheet2-Table_S4_Association_of_autoantibodies_with_SLEDAI
Caption: Supplementary Table S4
Genes (14): AGO1, APEX1, CSNK1G1, HMGB1, IFIT5, MAPKAPK3, PADI4, PHC3, POLB, RALGPS1, RGS3, SRP19, UBE2S, VRK1

Column: mmc4.xlsx-sheet_1-Unnamed_1
Caption: Supplementary Table S1
Genes (378): ABCB7, ABCF2, ABI1, ABLIM1, ABR, ABTB1, ADARB1, AFF4, AGFG1, AGGF1, AGO1, AGO4, AIFM3, ALKBH3, ALOX5, AMMECR1L, AMPH, APEX1, APLF, APOBEC3C, APOBEC3G, APOOL, APTX, ARHGAP12, ARHGAP15, ARHGEF5, ARPC1B, ASXL1, ASZ1, ATF6, ATP5PO, ATP6V1G2, AURKA, AURKB, BAIAP2, BAP1, BCL11A, BRD3, BRME1, BUD23, C1orf174, C1orf87, C8orf33, CACNB1, CACYBP, CASK, CASS4, CBLB, CCDC25, CCDC28A, CCDC59, CCDC69, CCNB3, CDC42EP3, CDK14, CDKL1, CDKL3, CEND1, CEP112, CHKA, CHTOP, CLIP4, CLK1, CLK3, CMSS1, CSAG1, CSAG3, CSNK1A1L, CSNK1E, CSNK1G1, CSNK1G2, CSNK2A1, CSNK2A2, CT45A1, CTNND1, CWC15, CWF19L2, DCANP1, DCX, DDI1, DDX54, DDX55, DDX6, DIDO1, DIMT1, DMD, DMTN, DNAAF6, DNAJB7, DNAJC8, DNTT, DUS1L, DUSP11, DUX3, DZIP1L, EDF1, EDN3, EFS, EHHADH, EIF1AY, EIF3G, ELOF1, ENKUR, EPB41L4A, ERCC6L, ERH, ERP27, ERRFI1, ETNK1, ETV5, EVI5L, FAM76B, FAM90A1, FANCM, FAU, FCF1, FGF12, FKBP3, FNDC4, FNDC8, G3BP1, GABARAP, GABARAPL2, GAS2, GAS2L3, GCC1, GLIPR2, GMNN, GPATCH1, GRB10, GRB7, GSK3B, GSPT2, GTF2E2, GTF2I, H2AC18, H2AC20, H2BC9, HBS1L, HDAC7, HDGFL3, HIRIP3, HK1, HMGB1, HMGB2, HMGN1, HMGN3, HNRNPA1, HOMER2, HP1BP3, HSH2D, IER3, IFIT5, IFRD2, IFTAP, IKBIP, IMPACT, INTS3, INTU, IPPK, ITPA, JHY, KANSL2, KCNE1, KCTD18, KDM4D, KIF20A, KIF2C, KIFC1, LAMC1, LARP1, LARP4, LARP6, LCA5, LCE3D, LCP2, LDB2, LENG1, LIG3, LMCD1, LSM4, MAGEA2, MAGEB4, MAP1LC3A, MAPK8IP2, MAPKAPK3, MAPKAPK5, MARCHF10, MARK2, MATK, MBD3, MCM10, MCTS1, MDFI, MEF2A, METAP2, MGRN1, MRGBP, MRPL27, MRPS6, MSL3, MTA1, MTUS1, NABP1, NCBP3, NEK7, NELFE, NMNAT1, NOL4L, NOL7, NOP16, NPM1, NR4A1, NRBF2, NSD2, NUDT16L1, NUP50, OARD1, OTUD6B, PADI4, PAK4, PALS1, PARP3, PCLO, PDAP1, PDCD4, PELI2, PFKFB3, PHC3, PIM2, PIN4, PIP4K2A, PLEKHS1, PLK1, PMP2, PNMA8A, POLB, POU5F1, PPAN, PPHLN1, PPIA, PPIL1, PPP1R10, PPP1R17, PPP1R2C, PPP1R8, PRKAG2, PRKD2, PRKRA, PROSER2, PRR15, PRR16, PSMD4, PSRC1, PTK2, PTP4A3, RAB33A, RAB35, RAD51AP1, RALGPS1, RALGPS2, RANBP3, RBM22, RBM23, REEP2, RGS14, RGS3, RHNO1, RIT1, RNF114, RNF126, RNF4, ROPN1L, RPA1, RPL22, RPL23A, RPL35, RPL39L, RPL41, RPS10, RPS27L, RPS28, RSBN1L, RTF1, RUNDC3B, RWDD2B, SAFB2, SARNP, SASH3, SCEL, SCRN3, SEC24C, SELENOS, SERBP1, SF1, SH3RF2, SLAIN2, SLC6A15, SNAP91, SNRNP70, SNRPA, SNRPA1, SNRPB, SNRPB2, SNRPC, SNURF, SOX5, SPACA9, SPAG11B, SPANXN4, SPATS2, SPRR4, SRP19, SRPK2, SRPK3, SRPX2, SRSF1, SRSF2, SRSF5, SRSF9, SSH3, STAU1, STX8, SUDS3, SUPT16H, SURF2, SYTL2, TARBP2, TBC1D10C, TCEA1, TCP10L, TEX30, TGIF2LX, THAP1, TLE4, TMA7, TMEM31, TNNI3, TOX2, TP63, TPT1, TRA2A, TRAF2, TRIR, TRIT1, TRMO, TRUB1, TSPYL6, TTLL7, TTN, TULP3, UBD, UBE2S, UFD1, UTP4, VASH2, VCY, VRK1, VRK2, WDR4, WDR5, WDR5B, WWP2, ZC3H14, ZC3H3, ZC3HC1, ZCCHC8, ZFC3H1, ZHX1, ZMYM3, ZNF207, ZNF398, ZNF444, ZNF574, ZNF747, ZSCAN31, ZSCAN5A, ZSCAN9

Column: mmc4.xlsx-sheet_2-Unnamed_1
Caption: Supplementary Table S1
Genes (1040): AATF, ABCB7, ABCF1, ABCF2, ABI1, ABLIM1, ABT1, ACAP1, ACBD4, ACTN4, ADAP2, ADARB1, ADH4, AEBP2, AFF4, AFG1L, AGGF1, AGO1, AHI1, AICDA, AIFM3, AIMP2, AKNAD1, AKTIP, ALDH7A1, ALKBH3, AMMECR1, AMMECR1L, AMOT, ANKMY2, ANKZF1, ANLN, ANXA8L1, AP2M1, APEX1, APLF, APOBEC3C, APOBEC3G, APOBEC3H, APTX, ARFGAP3, ARHGAP12, ARHGAP15, ARHGEF5, ARIH2, ARL4A, ARL4C, ARPC1B, ARRDC1, ASB7, ASPSCR1, ASTE1, ASXL1, ATAT1, ATF6, ATP5PO, ATP6V1G2, AURKA, AURKB, AURKC, AVPI1, B4GALT7, BAALC, BAIAP2, BAP1, BARX1, BATF3, BAZ2B, BBS9, BBX, BCKDK, BDH2, BEND5, BEND6, BIRC5, BMP8A, BMX, BOLL, BRD3, BRMS1L, BTRC, BUB1B, BUD23, BUD31, BYSL, C10orf88, C11orf52, C19orf53, C19orf73, C1QA, C1orf115, C1orf116, C1orf174, C1orf35, C1orf87, C6orf141, C8orf33, C9orf72, CACNB1, CACYBP, CAMK2A, CAMKV, CARD9, CARNMT1, CARS1, CASK, CASS4, CAST, CBLB, CBX5, CCDC15, CCDC190, CCDC28A, CCDC43, CCDC59, CCDC69, CCL19, CCL26, CCNB3, CCNE2, CCNG1, CCNY, CCT8L2, CDC14A, CDC25C, CDC42EP3, CDC42SE1, CDC50A, CDC7, CDK18, CDK2, CDK7, CDKAL1, CDKL1, CDKL2, CDKL3, CDKN1A, CENPQ, CEP112, CHD2, CHKA, CHLSN, CHMP2B, CHMP6, CHTOP, CIBAR2, CIMAP1D, CIRBP, CLIC5, CLIP4, CLK1, CLK3, CMAS, CMSS1, COL4A6, COPS7A, COPS7B, CORT, COX6A2, CPA5, CPEB4, CPXCR1, CRIP2, CRYZL1, CSAG1, CSAG3, CSNK1A1, CSNK1A1L, CSNK1D, CSNK1E, CSNK1G1, CSNK1G2, CSNK2A1, CSNK2A2, CSRNP3, CSRP2, CSRP3, CSTPP1, CT45A1, CTNND1, CUL1, CUL3, CWC15, CWF19L2, CXCL2, CYTH4, DAB1, DAW1, DBF4B, DCAF8, DCANP1, DCLK1, DCPS, DCX, DDI1, DDX1, DDX17, DDX21, DDX42, DDX43, DDX49, DDX54, DDX55, DDX6, DECR2, DENND6B, DENR, DFFB, DGCR8, DHX58, DHX8, DIDO1, DIMT1, DLGAP5, DMTN, DNAAF11, DNAJB14, DNAJB7, DNAJC8, DNPH1, DNTT, DOK1, DPYSL3, DRG1, DTWD1, DUS1L, DUS3L, DUSP11, DUSP15, DUX3, DYNC1I1, DYRK1A, DYRK2, DZIP1L, EBAG9, ECHS1, EDF1, EDN2, EDN3, EED, EEF1D, EFS, EGFLAM, EGLN2, EHHADH, EIF1, EIF1AY, EIF2A, EIF2AK4, EIF2S2, EIF3G, EIF4E, EIF4E2, ELAC1, ELOF1, EME1, ENKD1, ENKUR, ENTR1, EOGT, EPB41L4A, EPHA3, EQTN, ERCC3, ERCC6L, ERF, ERH, ERI1, ERP27, ETV5, EVI5L, EXOSC1, EXOSC3, EZH2, FAAP24, FAM107A, FAM124A, FAM13B, FAM204A, FAM20B, FAM47B, FAM76B, FAM78A, FAM90A1, FANCM, FAU, FBP1, FBXL12, FBXL14, FBXL20, FBXO32, FCER1A, FCF1, FGF12, FGF13, FGF16, FGFBP2, FHL1, FIBP, FKBP1B, FKBP3, FLT1, FMNL1, FOS, FOXN3, FSD1, FSD1L, FYTTD1, G3BP1, GABARAP, GABARAPL1, GABARAPL2, GAR1, GAS2, GAS2L3, GAS7, GATA1, GCC1, GFAP, GIMAP8, GJA5, GJB4, GLIPR2, GLRX2, GNL2, GNL3, GNL3L, GOLM2, GOLT1B, GPATCH1, GPT2, GRB10, GRB7, GRIPAP1, GRK4, GRK6, GSK3B, GSPT2, GTF2E2, GTF2F1, GTF2I, GTF3C6, GTPBP1, GTPBP10, GTPBP6, GYS1, H2AC18, H2AC20, H2AC21, H2AC6, H2AZ2, H2BC1, H2BC17, H2BC21, H2BC5, H2BC9, HAND2, HBS1L, HDAC7, HDGFL3, HELLS, HERPUD1, HEXIM2, HIP1R, HIRIP3, HMGA1, HMGB1, HMGB2, HMGB4, HMGN1, HMGN2, HMGN3, HNRNPA0, HNRNPA1, HNRNPF, HNRNPLL, HOMER2, HOXB5, HP1BP3, HSD3B1, HSF1, HYCC2, IARS1, IER3, IFIT5, IFRD2, IFT57, IKBIP, IL20RB, IL21, IL26, IMPACT, ING1, ING2, INTS3, INTU, IPPK, IQCH, IRAK1BP1, ISG20, ITCH, ITGB3BP, ITM2C, JHY, KANSL2, KAT5, KATNA1, KATNAL2, KCNA2, KCNAB1, KCNAB2, KCNAB3, KCNJ1, KCNJ10, KCTD18, KDM4D, KIAA0930, KIAA1217, KIF20A, KIF2A, KIF2C, KIF3A, KIF3B, KIFC1, KLF1, KLHDC4, KLRC4, KRR1, KYAT1, LAD1, LAMC1, LARP1, LARP4, LARP6, LARP7, LCA5, LCE3D, LCP2, LDLRAD4, LENG1, LGALS3, LGALS8, LIF, LIG3, LIMA1, LIMS1, LIMS2, LLPH, LMNA, LMO1, LMOD1, LRATD1, LRR1, LRSAM1, LSM14A, LSM4, LSM6, LURAP1L, MAB21L2, MAEL, MAGEA2, MAGEB2, MAGEB4, MAGEH1, MAP1LC3A, MAP2, MAP3K11, MAP9, MAPK10, MAPKAPK3, MAPKAPK5, MAPRE1, MARCHF10, MARK1, MATK, MBD1, MBD3, MBNL1, MBNL3, MCF2L, MCM10, MCPH1, MCRS1, MCTS1, MDFI, MDK, MECOM, MECR, MEF2A, MEOX1, MESD, MEST, METAP2, METTL1, METTL13, METTL25, METTL5, MFAP3L, MKNK1, MMAB, MOB3A, MORF4L1, MPG, MPP7, MRAS, MRGBP, MRM2, MROH8, MRPL1, MRPL11, MRPL16, MRPL19, MRPL27, MRPL30, MRPL34, MRPL55, MRPL58, MRPS11, MRPS12, MRPS18A, MRPS30, MRPS34, MRPS6, MSL3, MTA1, MTG1, MTURN, MVB12A, MVK, MX1, MYL6B, MYOT, NABP1, NABP2, NAGK, NCK2, NDEL1, NDUFC2, NDUFS4, NDUFS7, NEIL1, NEIL2, NEK7, NEK9, NELFA, NELFE, NEUROD1, NEUROD6, NFIA, NFKBIA, NFS1, NGLY1, NKAPD1, NKRF, NMNAT1, NMT1, NMT2, NOL4L, NOL7, NOLC1, NOP16, NOSTRIN, NPM1, NR1D1, NR1H3, NR4A1, NRBF2, NSD2, NSRP1, NSUN4, NSUN7, NTMT1, NUDT12, NUDT16L1, NUDT21, NUP35, NUP50, NUS1, NUSAP1, NXPH2, NXT2, OARD1, OCEL1, ODF2, OFD1, OSBPL8, OSM, OTUD6B, OXSR1, PABPC5, PADI4, PAK1, PAK1IP1, PAK4, PALS1, PANK4, PAPSS1, PARP11, PARP3, PATZ1, PCGF1, PCLO, PCMT1, PDAP1, PDCD4, PDE1A, PDE4D, PDE9A, PDGFB, PDLIM5, PDS5A, PDZD4, PECR, PELI1, PELI2, PELO, PFKFB1, PFN1, PHC3, PHF11, PHF20L1, PHF23, PHF7, PHLDA3, PHYH, PIBF1, PIEZO1, PIM1, PIMREG, PIN4, PINX1, PIP4K2A, PLEKHF2, PLEKHO2, PLEKHS1, PLK1, PLSCR3, PMP2, PNKD, PNMA8A, POGK, POLB, POLD3, POLD4, POLE, POLH, POLL, POLR2K, POLR3D, POLR3F, POMC, POU5F1, PPAN, PPARD, PPFIBP2, PPHLN1, PPIA, PPIE, PPIL1, PPIL2, PPIL3, PPP1R10, PPP1R14A, PPP1R21, PRC1, PRKAA2, PRKACG, PRKAG2, PRKCH, PRKCI, PRKCZ, PRKRA, PRMT2, PROSER2, PRR15, PRR16, PRRC2B, PRRX1, PSMC1, PSMC5, PSMD4, PSMD9, PSME3IP1, PSMG1, PSPC1, PSRC1, PTBP1, PTCD2, PTHLH, PTK2, PTP4A3, PTPN22, PTPN6, PTRH1, PTRH2, PTTG2, PUF60, PUS7L, PUSL1, PXMP4, QPRT, RAB35, RAB3IP, RAC1, RAD51AP1, RALGPS1, RALGPS2, RAPGEF3, RAPGEF4, RASD2, RASGEF1B, RASL10B, RASL11B, RBFOX2, RBIS, RBM15, RBM22, RBM34, RBM39, RBM41, RBM8A, RBMS2, RBPJ, RCAN1, RCOR3, RECQL, REEP2, RELCH, RET, RGS13, RGS2, RGS3, RGS8, RHOH, RIMS3, RIMS4, RIOK2, RIOK3, RIT1, RIT2, RITA1, RND3, RNF114, RNF32, RNF4, RNF40, RNPC3, ROBO3, RPA1, RPAP2, RPL12, RPL15, RPL22, RPL23, RPL23A, RPL26, RPL26L1, RPL29, RPL30, RPL31, RPL35, RPL36, RPL36A, RPL37, RPL39L, RPL41, RPL6, RPP25L, RPS10, RPS16, RPS17, RPS18, RPS19, RPS20, RPS25, RPS26, RPS27L, RPS28, RPS6KA4, RPS6KB2, RPS9, RPUSD2, RSBN1L, RSL24D1, RSRC2, RUFY4, RWDD2B, RXRG, SAMD4A, SANBR, SAP18, SARNP, SCEL, SCN2B, SCRN3, SCYL2, SDS, SEC23B, SEC24C, SEC61B, SECISBP2, SELENOH, SELENOS, SERBP1, SERF1A, SERPINE2, SERPINF1, SETD3, SF1, SF3B6, SGF29, SGK2, SH2D2A, SH3BP5L, SH3RF2, SHC3, SHOC2, SIRT6, SLAIN2, SLC22A7, SLC35D4, SLC3A1, SLC4A1AP, SMAD3, SMAP1, SMC1A, SMCO4, SMNDC1, SNAI1, SNAP91, SND1, SNRNP40, SNRNP48, SNRNP70, SNRPA1, SNRPB, SNRPB2, SNRPC, SNURF, SNX24, SOX5, SOX7, SPACA9, SPAG11B, SPANXN4, SPATS2, SPEM1, SPIN2B, SPIRE1, SPOUT1, SPRR4, SPSB2, SRP19, SRPK1, SRPK2, SRPK3, SRSF1, SRSF10, SRSF12, SRSF2, SRSF5, SRSF6, SRSF8, SRSF9, SSR3, STAC, STAP1, STAU1, STK17B, STK25, STK40, STOML1, STON1, STX10, STX5, SUB1, SUDS3, SULF2, SULT1B1, SUPT16H, SURF2, SVBP, SYK, SYNCRIP, SYPL1, SYT6, SYTL2, TAF1B, TAF6, TARBP2, TARDBP, TBC1D10C, TBPL1, TBX20, TC2N, TCEA1, TCEAL2, TCEANC2, TCF19, TCOF1, TCP10L, TDP1, TDP2, TEKT2, TERF1, TEX30, TFAP2B, TFAP4, TGIF2LX, THAP1, THAP7, THRA, TIA1, TIGD1, TLE3, TLE4, TMA7, TNFSF13, TNFSF13B, TNNI3, TOR1AIP2, TP53I13, TP53I3, TP53TG5, TPD52L3, TPH1, TPT1, TRA2A, TRAIP, TRAPPC2L, TRIB3, TRIM15, TRIM21, TRIM22, TRIM41, TRIM62, TRIR, TRIT1, TRMT10B, TRMT10C, TRMT2A, TRMT6, TRUB1, TSLP, TSPYL1, TSSK2, TTK, TTLL1, TTLL2, TTLL7, TTN, TULP3, TWF1, UBASH3B, UBD, UBE2E2, UBE2O, UBE2S, UBL5, UBXN10, UCN3, UFD1, UNKL, USP39, USP45, UTP23, UTP4, UVSSA, UXT, VASH2, VCY, VPS16, VRK1, VRK2, VTN, WARS1, WDR5, WDR5B, WDR83, WDR89, WIPF1, WWC2, WWC3, WWP1, WWP2, XAF1, XRCC2, YAF2, YPEL1, YPEL2, YPEL4, YY1, ZAP70, ZBP1, ZC2HC1A, ZC2HC1C, ZC3H14, ZC3H3, ZC3HC1, ZCCHC17, ZCCHC8, ZDHHC15, ZFC3H1, ZHX1, ZHX2, ZIM2, ZKSCAN1, ZKSCAN4, ZKSCAN8, ZMAT4, ZMYM3, ZMYND11, ZNF165, ZNF18, ZNF2, ZNF207, ZNF239, ZNF24, ZNF280B, ZNF346, ZNF365, ZNF444, ZNF496, ZNF574, ZNF622, ZNF684, ZNF740, ZNF747, ZNF8, ZNF808, ZRANB2, ZSCAN1, ZSCAN26, ZSCAN31, ZSCAN32, ZSCAN4, ZSCAN5A, ZSCAN9, ZUP1, ZZZ3

Column: mmc4.xlsx-sheet_3-Unnamed_1; mmc4.xlsx-sheet_3-Unnamed_6
Caption: Supplementary Table S1
Genes (315): ABCB7, ABCF2, ABI1, ABLIM1, ADARB1, AFF4, AGGF1, AGO1, AIFM3, ALKBH3, AMMECR1L, APEX1, APLF, APOBEC3C, APOBEC3G, APTX, ARHGAP12, ARHGAP15, ARHGEF5, ARPC1B, ASXL1, ATF6, ATP5PO, ATP6V1G2, AURKA, AURKB, BAIAP2, BAP1, BRD3, BUD23, C1orf174, C1orf87, C8orf33, CACNB1, CACYBP, CASK, CASS4, CBLB, CCDC28A, CCDC59, CCDC69, CCNB3, CDC42EP3, CDKL1, CDKL3, CEP112, CHKA, CHTOP, CLIP4, CLK1, CLK3, CMSS1, CSAG1, CSAG3, CSNK1A1L, CSNK1E, CSNK1G1, CSNK1G2, CSNK2A1, CSNK2A2, CT45A1, CTNND1, CWC15, CWF19L2, DCANP1, DCX, DDI1, DDX54, DDX55, DDX6, DIDO1, DIMT1, DMTN, DNAJB7, DNAJC8, DNTT, DUS1L, DUSP11, DUX3, DZIP1L, EDF1, EDN3, EFS, EHHADH, EIF1AY, EIF3G, ELOF1, ENKUR, EPB41L4A, ERCC6L, ERH, ERP27, ETV5, EVI5L, FAM76B, FAM90A1, FANCM, FAU, FCF1, FGF12, FKBP3, G3BP1, GABARAP, GABARAPL2, GAS2, GAS2L3, GCC1, GLIPR2, GPATCH1, GRB10, GRB7, GSK3B, GSPT2, GTF2E2, GTF2I, H2AC18, H2AC20, H2BC9, HBS1L, HDAC7, HDGFL3, HIRIP3, HMGB1, HMGB2, HMGN1, HMGN3, HNRNPA1, HOMER2, HP1BP3, IER3, IFIT5, IFRD2, IMPACT, INTS3, INTU, IPPK, JHY, KANSL2, KCTD18, KDM4D, KIF20A, KIF2C, KIFC1, LAMC1, LARP1, LARP4, LARP6, LCA5, LCE3D, LCP2, LENG1, LIG3, LSM4, MAGEA2, MAGEB4, MAP1LC3A, MAPKAPK3, MAPKAPK5, MARCHF10, MATK, MBD3, MCM10, MCTS1, MDFI, MEF2A, METAP2, MRGBP, MRPL27, MRPS6, MSL3, MTA1, NABP1, NEK7, NELFE, NMNAT1, NOL4L, NOL7, NOP16, NPM1, NR4A1, NRBF2, NSD2, NUDT16L1, NUP50, OARD1, OTUD6B, PADI4, PAK4, PALS1, PARP3, PCLO, PDAP1, PDCD4, PELI2, PHC3, PIN4, PIP4K2A, PLEKHS1, PLK1, PMP2, PNMA8A, POLB, POU5F1, PPAN, PPHLN1, PPIA, PPIL1, PPP1R10, PRKAG2, PRKRA, PROSER2, PRR15, PRR16, PSMD4, PSRC1, PTK2, PTP4A3, RAB35, RAD51AP1, RALGPS1, RALGPS2, RBM22, REEP2, RGS3, RIT1, RNF114, RNF4, RPA1, RPL22, RPL23A, RPL35, RPL39L, RPL41, RPS10, RPS27L, RPS28, RSBN1L, RWDD2B, SARNP, SCEL, SCRN3, SEC24C, SELENOS, SERBP1, SF1, SH3RF2, SLAIN2, SNAP91, SNRNP70, SNRPA1, SNRPB, SNRPB2, SNRPC, SNURF, SOX5, SPACA9, SPAG11B, SPANXN4, SPATS2, SPRR4, SRP19, SRPK2, SRPK3, SRSF1, SRSF2, SRSF5, SRSF9, STAU1, SUDS3, SUPT16H, SURF2, SYTL2, TARBP2, TBC1D10C, TCEA1, TCP10L, TEX30, TGIF2LX, THAP1, TLE4, TMA7, TNNI3, TPT1, TRA2A, TRIR, TRIT1, TRUB1, TTLL7, TTN, TULP3, UBD, UBE2S, UFD1, UTP4, VASH2, VCY, VRK1, VRK2, WDR5, WDR5B, WWP2, ZC3H14, ZC3H3, ZC3HC1, ZCCHC8, ZFC3H1, ZHX1, ZMYM3, ZNF207, ZNF444, ZNF574, ZNF747, ZSCAN31, ZSCAN5A, ZSCAN9

Column: mmc5.xlsx-383_IgG_autoAb_targets-Table_S2_Characterization_of_the_383_proteins_targeted_by_IgG_autoAbs_differentially_expressed_in_SLE_by_ProtoArray_analysis
Caption: Supplementary Table S2
Genes (373): ABCB7, ABCF2, ABI1, ABLIM1, ABR, ABTB1, ADARB1, AFF4, AGFG1, AGGF1, AGO1, AGO4, AIFM3, ALKBH3, ALOX5, AMMECR1L, AMPH, APEX1, APLF, APOBEC3C, APOBEC3G, APOOL, APTX, ARGLU1, ARHGAP12, ARHGAP15, ARHGEF5, ARPC1B, ASXL1, ASZ1, ATF6, ATP5PO, ATP6V1G2, AURKA, AURKB, BAIAP2, BAP1, BCL11A, BRD3, BRME1, BUD23, C1orf174, C1orf87, C8orf33, CACNB1, CACYBP, CASK, CASS4, CBLB, CCDC25, CCDC28A, CCDC59, CCDC69, CCNB3, CDC42EP3, CDK14, CDKL1, CDKL3, CEND1, CEP112, CHKA, CHTOP, CLIP4, CLK1, CLK3, CMSS1, CSAG1, CSNK1A1L, CSNK1E, CSNK1G1, CSNK1G2, CSNK2A1, CSNK2A2, CTNND1, CWC15, CWF19L2, DCANP1, DCX, DDI1, DDX54, DDX55, DDX6, DIDO1, DIMT1, DMD, DMTN, DNAAF6, DNAJB7, DNAJC8, DNTT, DUS1L, DUSP11, DZIP1L, EDF1, EDN3, EFS, EHHADH, EIF1AY, EIF3G, ELOF1, ENKUR, EPB41L4A, ERCC6L, ERH, ERP27, ERRFI1, ETNK1, ETV5, EVI5L, FAM76B, FAM90A1, FANCM, FAU, FCF1, FGF12, FKBP3, FKBP9, FNDC4, FNDC8, G3BP1, GABARAP, GABARAPL2, GAS2, GAS2L3, GCC1, GLIPR2, GMNN, GPATCH1, GRB10, GRB7, GSK3B, GSPT2, GTF2E2, GTF2I, H2AC20, H2BC9, HBS1L, HDAC7, HDGFL3, HIRIP3, HK1, HMGB1, HMGB2, HMGN1, HMGN3, HNRNPA1, HOMER2, HP1BP3, HSH2D, IER3, IFIT5, IFRD2, IFTAP, IKBIP, IMPACT, INTS3, INTU, IPPK, ITPA, JHY, KANSL2, KCNE1, KCTD18, KDM4D, KIF20A, KIF2C, KIFC1, LAMC1, LARP1, LARP4, LARP6, LCA5, LCE3D, LCP2, LDB2, LENG1, LIG3, LMCD1, LSM4, MAGEB4, MAP1LC3A, MAPK8IP2, MAPKAPK3, MAPKAPK5, MARCHF10, MARK2, MATK, MBD3, MCM10, MCTS1, MDFI, MEF2A, METAP2, MGRN1, MRGBP, MRPL27, MRPS6, MSL3, MTA1, MTUS1, NABP1, NCBP3, NEK7, NELFE, NMNAT1, NOL4L, NOL7, NOP16, NPM1, NR4A1, NRBF2, NSD2, NUDT16L1, NUP50, OARD1, OTUD6B, PADI4, PAK4, PALS1, PARP3, PCLO, PDAP1, PDCD4, PELI2, PFKFB3, PHC3, PIM2, PIN4, PIP4K2A, PLEKHS1, PLK1, PMP2, PNMA8A, POLB, POU5F1, PPAN, PPHLN1, PPIA, PPIL1, PPP1R10, PPP1R17, PPP1R2C, PPP1R8, PRKAG2, PRKD2, PRKRA, PROSER2, PRR15, PRR16, PSMD4, PSRC1, PTK2, PTP4A3, RAB33A, RAB35, RAD51AP1, RALGPS1, RALGPS2, RANBP3, RBM22, RBM23, REEP2, RGS14, RGS3, RHNO1, RIT1, RNF114, RNF126, RNF4, ROPN1L, RPA1, RPL22, RPL23A, RPL35, RPL39L, RPL41, RPS10, RPS27L, RPS28, RSBN1L, RTF1, RUNDC3B, RWDD2B, SAFB2, SARNP, SASH3, SCEL, SCRN3, SEC24C, SELENOS, SERBP1, SF1, SH3RF2, SLAIN2, SLC6A15, SMAGP, SNAP91, SNRNP70, SNRPA, SNRPA1, SNRPB, SNRPB2, SNRPC, SNURF, SOX5, SPACA9, SPAG11B, SPANXN4, SPATS2, SPRR4, SRP19, SRPK2, SRPK3, SRPX2, SRSF1, SRSF2, SRSF5, SRSF9, SSH3, STAU1, STX8, SUDS3, SURF2, SYTL2, TARBP2, TBC1D10C, TCEA1, TCP10L, TEX30, TGIF2LX, THAP1, TLE4, TMA7, TMEM31, TNNI3, TOX2, TP63, TPT1, TRA2A, TRAF2, TRIR, TRIT1, TRMO, TRUB1, TSPYL6, TTLL7, TTN, TULP3, UBD, UBE2S, UFD1, UTP4, VASH2, VRK1, VRK2, WDR4, WDR5, WDR5B, WWP2, ZC3H14, ZC3HC1, ZCCHC8, ZFC3H1, ZHX1, ZMYM3, ZNF207, ZNF398, ZNF444, ZNF574, ZNF747, ZSCAN31, ZSCAN5A, ZSCAN9
